Gene lists read by software from the paper's tables and supplementary files (Rummagene). Names were converted to human gene symbols, whatever the organism studied; row order is not kept.

Genes (19): CCL2 IL6 CXCL10 RIGI IFIT1 CCL5 OAS1 ACTB CDC25A TRAIP IL10 ISG15 IFIH1 DHX58 IFITM1 TLR3 RNF216 RSAD2 IRF7
Column: fimmu-13-909341.nxml--Gene
Caption: response effectors and testicular cell markers were either described previously (8) or designed ( **Table 1**)  Primers used for RT-qPCRACTBc-CblCCL2CCL5CDC25AcGASCXCL10IFIT1IFITM1IFNα4IFNβIL-10IL1-βIL-6IRF7ISG15LGP2MDA5Mex3BMx1OAS1RIGIRNF216RSAD2TGFβTLR3TNFαTRAIP

Paper: PMC9248283
